Paper: PMC11784175
Gene lists read by software from the paper's tables and supplementary files (Rummagene). Names were converted to human gene symbols, whatever the organism studied; row order is not kept.

Column: bmjopen-15-1.nxml-Table_1-Unnamed_4
Genes (8): C7 C12orf57 C4A C6 C9 C5 C3 C2
